Paper: PMC6656610
Gene lists read by software from the paper's tables and supplementary files (Rummagene). Names were converted to human gene symbols, whatever the organism studied; row order is not kept.

Column: nihms-1528348.nxml--Gene
Caption: GWAS in European (6, 7, 24-28), Indian(7, 28), Japanese(8, 29), and Korean (30) populations (**Table 3**)  GUARDIAN Consortium meta-analysis P values for regions reported in other liver enzyme or NAFLD/NASH GWAS. P value is listed for the GUARDIAN Consortium meta-analysisPNPLA3SAMM50CHUKCPN1ST6GALNAC3CELF2GOT1ZP4PZPHNF1AGGT1C2ofr16ZNF827ITGA1MLXIPLC14orf73RORACD276FUT2FDFT1PARVBSLC38A8GCKR
Genes (22): GOT1, CELF2, PNPLA3, ITGA1, CPN1, SLC38A8, RORA, ZP4, ST6GALNAC3, PZP, GGT1, SAMM50, GCKR, FUT2, HNF1A, EXOC3L4, MLXIPL, ZNF827, CD276, CHUK, PARVB, FDFT1
